Paper: PMC11949535
Gene lists read by software from the paper's tables and supplementary files (Rummagene). Names were converted to human gene symbols, whatever the organism studied; row order is not kept.

Column: almed-6-1-almed-2025-0031.nxml-Table_1-Chromosomal_position
Genes (7): JAG1, CDKL5, PAX9, EXT1, SPAST, CNOT1, BSND

Column: j_almed-2025-0031_suppl_001.docx-1-Gen; j_almed-2025-0031_suppl_001.docx-3-Gene
Genes (15): EXT1, SGCE, NSD1, PAX9, CLCN1, EXT2, JAG1, CNOT1, SLC3A1, SPG11, SACS, CUBN, SPAST, BSND, CDKL5
